Source: Rummagene, which extracts columns of genes from supplementary tables. Genes are given as human symbols even where the study used another organism, and not in the table's order.

Genes (13): CD68, HMGB1, HSPA1A, TLR1, TLR10, TLR2, TLR3, TLR4, TLR5, TLR6, TLR7, TLR8, TLR9
Column: 1400183.nxml--Antibody
Caption: at 4°C overnight. The detailed information on the primary antibodies used is presented in **Table 2**  Detailed information on the primary antibodies used.NA, unavailable amino acid sequence for pig proteins; Ab, antibodyHMGB1HSP70β-ActinTLR1TLR2TLR3TLR4TLR5TLR6TLR7TLR8TLR9TLR10TLR11MyD88Phospho–IRAK-1Phospho–IRF-3Phospho-IKKβPhospho-IκBαNF-κBp65Phospho–NF-κBp65CD68

Paper: PMC4640603
